Source: Rummagene, which extracts columns of genes from supplementary tables. Genes are given as human symbols even where the study used another organism, and not in the table's order.

Genes (12): CA12 TLX2 SLC4A7 GAPDH A4GALT HK2 CA9 LDHA LDHB HK1 SLC9A1 PFKM
Column: jcav08p3173.nxml--Genes
Caption: published procedure 23. The primers and the amplified gene products are shown in Table **1**  Primers and amplified products for each test gene used in real-time PCRGAPDHGlut1Glut3HK1HK2PFK1PKLDHALDHBMCT1MCT4NBCN1CAIXCAXIIV-ATPaseNHE1NCX

Paper: PMC5665033
